Paper: PMC8454077
Source: Rummagene, which extracts columns of genes from supplementary tables. Genes are given as human symbols even where the study used another organism, and not in the table's order.

Column: 12967_2021_3076_MOESM2_ESM.xlsx-Table_S2-Table_S2_A_comprehensive_gene_set_that_including_1480_genes
Caption: To facilitate visualization and uncover the underlying immune subtypes of ER+/PR−/HER**2**  Additional file 2: Table S2. A comprehensive gene set that including 1480 genes. Table S3. The immune subtype annotation of each patients in the METABRIC cohort. Table S5. List of 8 immune molecular signatures
Genes (1478): CALCB, INSL3, TGFBR1, CD72, TXLNA, PPARD, IL10RA, COLEC10, SOD1, SOCS1, MRC1, PDGFRA, LALBA, IL32, CST4, NR2C1, ROBO3, PCSK2, CLEC11A, CHGA, SEMG1, RNASE2, PIK3R3, HLA-DOA, PTGS1, VAV1, CBLB, ELN, ENPP1, PENK, LILRA5, CEACAM3, TNFSF14, INSL6, BMPR2, PDE6C, ACADM, IL4R, DEPDC5, CTSE, CD200, CLCN5, S100A8, TNFRSF9, CASQ1, EDNRB, TREM1, PSAP, TNFSF13, IFNA2, SEMA6C, PDGFC, FGF13, NFAT5, FGFR3, IGF1, COL6A1, CD47, IL10, HLA-E, S1PR1, CD84, IL19, ITGAV, PTGES2, BMP6, CRLF3, SLC6A4, IL10RB, HTR2B, TNFRSF10C, EDN1, PIK3CD, TUBB3, EDN2, S100A9, UCN, AZU1, BMP4, XPO6, ITGA9, TRIM27, CLTB, AQP9, IL17B, EDNRA, FGF4, DACH1, IL13RA2, GHRH, CCRL2, COL1A1, CD40, NCK2, BTN2A2, CXCL13, NUCB2, LIME1, BTC, UBA52, MAP2K2, FRMD4A, GZMH, GZMA, HAL, PSMD7, FABP5, NR1H3, ETS1, NRP1, TAP1, GLP2R, IL17RC, NCR2, IFNA14, IL17RA, SHC3, CD160, GCGR, GPX1, CSF3, PAEP, CD14, PLA2G2A, CCL4, APOBEC3G, NOS2, DAXX, MYL6B, SORL1, NOX3, ACVRL1, CYSLTR1, BECN1, TIMM13, RLN2, HTN3, CMA1, FGF2, ECD, LTB4R2, TNFSF11, PIK3CA, MYC, CMKLR1, TMSB4X, ALDH1A2, FGF16, RPS7, RPL37A, CD1C, CD74, LONRF3, AP3B1, CCDC88A, COL5A3, NOX1, CLEC7A, MUC4, GDF10, CCR4, RBP4, LTBP4, HSPA2, IL21, IL12RB1, LGR5, BCL10, HTR1A, CCL13, PRKCG, IL12A, CD320, MS4A2, SIT1, CLDN4, CEBPA, INSR, NOX5, FGF1, GCG, MLST8, IL1B, DNAJC12, BST2, ATP10D, KIR2DL5A, IFNA1, TIE1, CCL27, VWF, CGA, CD63, CYBB, ZEB2, ABCC4, HLA-DRA, HK3, NOD1, NR0B1, CTSZ, IL11RA, LIPA, B3GAT1, PDGFRL, NDRG1, GPI, CALCRL, GKN1, ESRRB, SLC25A37, PDCD1, BMX, PSMC4, GATA3, PIK3IP1, S100A7, SIGLEC7, EGF, CSF2RA, GMFG, SEMG2, ADM, IL1RAP, PAK4, SPAG11A, CLEC10A, TRHR, PAK2, PSMD1, SIGLEC5, PPY, TNFRSF10D, PSMC2, PELO, AMELX, PRKCA, PNPLA6, RAB27B, ROBO1, VIPR2, EXOSC9, ACTN4, NOL11, HLA-DMB, STAB2, BMP10, LTBP1, TAC1, MAPK1, F11R, CD37, PPP3CB, GRN, PAK3, MDH1, NCR3, P2RX5, INSL4, MMP12, IREB2, SLC18A2, RPS24, GATM, ACTA1, RRAGD, RNF128, S100B, RDX, SERTAD2, DEFB1, CRLF2, AMBN, IL1RN, SEMA3D, SEMA3C, FASLG, BMPR1B, NR2C2, CCL21, FSHR, ACVR2B, IL6ST, C1QB, SMAD4, NPPB, LPA, SDC2, TYMP, MMP25, PQBP1, S100A11, AQP3, NCK1, CETN3, RXRG, SDC1, TNFRSF11B, LILRB3, EIF1, INPP5D, PSMD13, REG1A, CETP, CXCL11, VCAM1, HDGF, PRDX1, BMP2, IKBKB, LGR4, MAP2K1, HTR3B, BMP3, GRP, KITLG, CDC25C, CDC7, FCGR3B, ANGPTL3, SELE, NCAM1, PPP3R1, OSGIN1, TNFRSF1A, MAGED1, AGTR2, KIF11, BIRC5, HSP90AB1, CDKN3, RNASE3, PDK1, CCR5, WIPF1, FCAR, IFNA7, TNF, DHFR, BCL2, NOTCH3, TYRO3, CCR7, OGT, EMCN, ELAVL1, IFNA10, ADAM8, HTR3A, CMTM6, PLXNB3, IL12B, IRAG2, CD207, LCN2, PLAU, HLA-C, SKIC2, PIK3R5, TNFRSF8, PGRMC2, GDF11, SEMA4F, S100A10, NR3C2, OPRD1, TPK1, LIF, ENC1, CD19, ARAF, IL6, GDE1, PPP3CA, MET, PTGDR, CD22, JAK1, MLNR, GDF9, FRAT2, OFD1, HIVEP2, SLC15A3, MLN, CPM, HDAC1, EZH2, ST8SIA4, ANGPTL7, HBEGF, MMP9, COLEC12, EIF2AK2, IRF9, CD52, ADIPOR1, LDB3, CCL20, PF4V1, MSR1, OSMR, IL24, CSF1, PHLDA1, KCNH2, PSMC5, CD55, CLIC3, IL1A, HDAC9, TXK, SKAP1, PGC, APOH, COL4A4, ILK, FSHB, ITIH2, CHST15, LRP1, KLRG1, FOSL1, FGF17, TEX264, CCNA2, KDM4C, CXCR3, RORA, FZD2, RLN1, RELA, CD1E, LCN1, CLCF1, L1CAM, CALD1, FCN2, C5, PLXNC1, DAB1, CD2, PMP2, MC1R, PDE4B, KLF5, PSME1, TPT1, CRHR1, MC5R, APOD, GFPT2, ALCAM, CSF3R, CD244, RFXANK, MGAM, IL3RA, PYY, CDC42, MAP3K8, HOXA1, TGFBR2, NR4A1, LST1, CSH1, ZYX, FCGR2B, GDNF, SSTR1, ATP6V1B2, LCP2, PLXNB2, IFITM2, CHRM3, DCN, GLIPR1, VNN2, UBASH3A, PAK1, FGF21, TMPRSS6, TNFRSF1B, CSRP2, CRHR2, ACP5, RAC1, PTGS2, EGR3, APOM, CXCL1, AMHR2, GPSM3, XRCC6, TFR2, IL18R1, KIR3DL3, MICAL3, HLA-A, HS2ST1, CD1B, CSTB, NOD2, RGS1, B3GALT2, CSF2RB, VIP, BMP1, PDGFD, DUSP6, INHBC, PTK2, CCR6, TAPBPL, SIGLEC8, IL9, RBMS3, MASP2, GPRC5C, LGALS1, C1orf54, ADAR, GRB2, PLXNA3, GEMIN6, SEMA3E, OBP2A, NPPA, ROBO4, STAC, REPS1, EMP1, CD86, HSPA5, STAB1, CDH1, HNMT, CCL5, KDR, OGFR, RORB, MC3R, STX4, NR4A3, LMNB1, ALOX15, SELL, TNFRSF10B, GNLY, FSTL1, CDK5R1, CRH, IL3, AHCYL2, RETN, A2M, STC1, GNRH1, TACR1, FGF22, RBP1, DEFA6, S100A4, NR1H4, GALR2, DYRK2, HRG, AXL, DUSP14, ITGB4, GREM1, NR3C1, GREM2, GHRHR, CTLA4, TNFSF10, CCK, SEMA5A, SECTM1, GATA2, MAPK14, KRAS, NOX4, APOL3, OASL, RARB, DGKH, GRAP2, SLC10A2, TRADD, DHX58, THBD, VEGFB, TAGLN, APOBEC3C, S100A12, PTH2R, BDNF, FTL, ANGPT4, ACTR3, ITGA2B, AIM2, USP9Y, RSAD2, CALR, CTSG, ZCCHC2, PI3, GSK3B, CNR2, MAP3K14, TBK1, CD33, FPR1, IRF5, AMT, PAMR1, WFDC2, BMP8A, MICA, LAMP2, PSAT1, CD8A, CCR1, CSTA, LTF, THPO, PRTN3, ESRRG, ABCD1, HMOX1, HUNK, NFATC1, ICAM2, FCN1, MARCO, CSK, ACO1, PRLH, CCL2, CCL18, ICAM1, PSMD14, CXCL5, TFEC, FCRL2, EPOR, GDF2, PSMC1, MAPK3, SIGLEC1, FPR2, PSMD8, HLA-DQA1, LTC4S, IDO1, FGF23, NR5A1, CDH2, KNG1, TSHR, TNFRSF21, PPBP, RORC, SYK, NEO1, TMED2, CASP5, EGFR, NPR3, SPP1, LTBP3, EXO1, CD48, FLT4, ABCB1, WNT5A, MUC5AC, BTN3A2, PTGFR, KLRC3, NCOA4, FST, MBP, AGRP, IFNAR1, GPR65, LTB, PLXNA1, CASP3, GLUD1, ATP6V1A, F13A1, FCGR1A, THBS1, TLR1, PRDX2, PTRH2, ANGPTL4, VEGFA, LCK, HSPB6, STAP1, TMBIM6, GAST, BPHL, PTH1R, HLA-DPA1, SLURP1, CA2, EED, IL25, SEMA3A, IFIH1, PDYN, MDK, TAPBP, UNC93B1, TOX4, ITGB2, FCGR2A, TAP2, DPP4, PTAFR, FGF8, IGSF6, SHC2, RARA, CALCR, CNTF, VIPR1, NRAS, FGF6, IL1R2, CTSB, CXCL2, RELB, RASGRP1, GLP1R, SP100, KLRF1, MMP15, GMPR, COL6A2, GZMM, BACH2, GSTA4, CDK5, CAT, IL21R, ARHGAP25, HTN1, HMGB1, TNFRSF13B, ADRB1, CALCA, ADAMTS12, CYP27B1, PNOC, PSME3, GSS, TRIM5, AVP, ADCY9, PPARG, LEP, LANCL1, IL15RA, BIRC3, BST1, OPRM1, DUSP2, LILRB5, CXCL10, MFAP3L, ISG20L2, EIF3M, STAT5A, DEFA4, NMB, IKBKE, CSNK2A2, SLIT2, FGFR2, NPY, FGF18, STAT5B, BMP5, PSMD6, TNC, CSHL1, CD69, IGF1R, ERAP1, PLXNB1, ABCA1, TYK2, NR2E1, PTPRC, FGF12, TPM2, KIR2DS2, RHOA, IL4, SEMA4A, RFX5, PTGIR, S100P, TLR2, IL15, CCL7, CD83, ABAT, CXCR2, RASGRP3, PLCG1, NR1D2, NTS, RAE1, MR1, ENG, INHBA, DYNLL1, ARTN, DLC1, DEFB126, TRAF1, RABEP1, IL2RG, IFNA4, SPIB, CXCR6, HGF, FABP3, CD28, CCL16, UTS2, GNG7, RXRB, CXCL12, ST3GAL6, GDF15, KIR3DL1, CDH5, CD247, PDCD6, PSMC6, TNFSF18, SEMA6A, MAPK7, CYTH1, FGF9, TNFRSF11A, SDCBP, SFTPD, RYR1, CLEC5A, CCL17, CHGB, GALR3, DOCK9, NR1I2, RUNX2, PIK3R2, RABEP2, CNPY3, MCHR1, GZMB, BCL11B, ADAM28, MX2, OPRK1, ERAP2, NUDT6, TCF7L2, SLIT1, CD3D, BCL2L1, TGFB3, CSRP1, FGFR4, LTBR, FGF14, MS4A6A, LTB4R, LECT2, GNRHR, OGN, VAV2, HLA-DOB, TNFSF15, EMP3, AKR7A3, TREM2, NPL, IL33R, CX3CL1, TRH, CD3G, PRKCQ, DCK, CXCR1, GMFB, VIM, ALB, TNFSF4, CRABP2, PLAUR, NR2E3, PTGER4, DAB2, IRF7, RNF141, NPFF, FAS, SIGLEC9, VAV3, CNR1, ICOS, ARG2, CSF2, RAB38, STAT1, P2RY10, FGA, IL6R, CDH3, PRL, ICAM3, HRAS, SERPINA3, NR1H2, ADAMTS3, FGF20, TANK, THRB, CPA3, CAPZA1, CD8B, FYN, NGFR, CCR9, IL22, FLT1, AR, CSPG5, CD79A, WNT5B, HSPA1L, SOS1, CD70, S100A13, LYZ, HRH1, YBX2, NTF3, S100A2, PTH, SEMA3G, ATIC, ANXA5, NCOR2, CD180, CER1, SELP, SPCS3, BASP1, RAF1, TGFA, EPO, LAT, PTGER2, CD7, SST, FABP4, SIRPA, NR6A1, CTBS, CCL11, RAC3, ARHGAP10, CYP27A1, S100G, LRRC32, CCL25, HSD11B1, UPP1, HLA-DMA, NR1I3, SLC29A3, TRAT1, SLC7A7, CAMTA1, TNIP2, BLK, XCR1, CCL8, HLA-DRB4, CCR2, PGLYRP4, IGF2R, MINPP1, APOBEC3F, PTX3, IL5, SPINK5, OPRL1, PDIA4, ACAP1, GNRH2, RPS9, CFP, AGT, TNFRSF17, TEC, MAPK8, ITGA4, SEMA4C, HELLS, PIK3CB, CLEC1A, KLRD1, KNTC1, ANGPTL2, TRAF3, IL33, LAIR2, TNFSF9, PLCG2, TACSTD2, IFNW1, CD81, HLA-B, GHR, HNF4A, POMC, GPR27, KLHL7, IL7R, CCL22, S100A14, LSP1, NFKB1, GABARAP, INHA, SSTR5, FUT5, FCGRT, XCL1, AICDA, AHCYL1, ISG15, TK2, GDF3, MYCT1, HEY1, NFYC, SEMA4D, FAM3C, CSE1L, CCNB1, CD40LG, CX3CR1, VGF, PGR, IFNA8, HS3ST1, C8G, COL4A1, CD38, FUCA1, CD36, CENPF, TSHB, CCNA1, OXT, LRRC42, CD3E, CR2, PTHLH, RXFP3, MTNR1A, IL26, TRIB2, ITGB1, CYLD, IFNB1, IAPP, FOSB, ARL1, PPARA, CCL1, GZMK, CXCL9, FGF3, MOCOS, B2M, IFI16, JAK2, ENTPD5, TNFRSF14, CBX6, CD53, NGF, P2RY14, NPPC, GPR18, BMP7, PRKCB, HAMP, ESM1, F12, GUSB, PTK2B, MMD, SLC22A17, AMPD2, IL17A, KIR2DS5, ASGR2, PRLR, CD101, ESR1, PF4, LBP, PSMD3, C1GALT1C1, PLXND1, CD27, SDC4, LMBR1L, COL3A1, TBX21, PTPN11, CSF1R, CTF1, CNTFR, SEMA3F, ELANE, APLNR, SAMSN1, RXRA, IL36R, PTGER3, FOS, IL2, TRPC4AP, CRLF1, ATM, CCR3, CEACAM8, GAL, SIRPG, PLEK, RFXAP, SOS2, ASGR1, TAL1, FGFR1, CDHR1, AHNAK, SEMA7A, ADRB2, NRTN, IFNAR2, ESRRA, TNFRSF4, FABP1, TMSB10, PROC, TYROBP, CCL23, KIR2DL1, GPR32, IL17RB, CCL24, CYRIA, KRT23, KLHL21, NAMPT, TLR3, PTPN6, CAPG, PCSK1, TNFRSF25, IL5RA, PDIA2, GBP2, KIR2DL4, CXCL6, KANK2, DEFA5, DPYD, CRIM1, HLA-F, ADAM12, OAS1, TFRC, RRP12, PMCH, PGLYRP1, ZAP70, HSP90AA1, PSMD11, PLTP, B3GALNT1, ZC3HAV1, SAV1, FABP7, TLR7, PLSCR1, DUOX1, CD151, NFATC2IP, NKG7, ANK1, NR4A2, IGFBP5, MX1, FOXP3, JAG2, HLA-DQB1, AEN, DES, PSMB8, PRC1, NFYA, PGF, TRAF3IP2, CXCR4, SEMA6B, IL13RA1, IL1R1, DDX17, IFNG, SH2D1A, PPP3CC, PSMD10, BMP15, CXCL14, NFKBIB, PKD2L2, ARRB1, PSPN, IL18RAP, IL20RA, CXCR5, FGR, CANX, STAT3, NLRX1, CLEC4A, EDN3, MC4R, HSPA4, SEMA6D, PSMD4, THRA, TGFB2, PROCR, GFAP, CRYBB1, PPIA, BTNL8, F2RL1, IL2RA, CREB1, VDR, CD79B, RAC2, MAN1B1, AVPR1A, FUT4, AKT3, SCTR, NRP2, PIK3R1, TXNIP, AGTR1, ORM1, IL9R, NOS1, NFATC3, JUN, MIF, UQCRB, ELMO2, LGMN, MASP1, CD6, RARG, FN1, TMPRSS3, ACVR2A, PLA2G4A, PTGDS, AKT1, IL16, ERBB3, RNF125, NCR1, MPZL1, PORCN, OSBPL1A, FCER1A, TIPIN, FABP6, KRT86, CD4, UBXN1, HDC, NR0B2, RIGI, GHSR, SLPI, INSL5, IL18BP, ESR2, ACVR1B, CTSD, SP1, C5orf15, IL22RA1, LTK, GH1, NFKBIA, AHSA1, SOX5, GPR137B, ADCYAP1R1, TEK, HLA-G, ANGPT1, CDC5L, LIFR, PILRA, DAPP1, STEAP4, IVNS1ABP, FZR1, PDPN, PDCD1LG2, TLR8, SLA, GH2, SEMA4G, CD59, NR2F2, DAPK1, NRG2, SDC3, IL23A, RAB1A, IFNA21, S100A5, RALB, AKT2, STC2, NR2F6, S100A6, CACYBP, FFAR2, MTNR1B, CDA, NEDD4, PML, AIF1, CBL, PTPRB, OSM, MARCKSL1, CRTAM, CAMP, INPP5F, PTN, CLEC4M, GIP, DKK1, BTK, NAA16, HIGD1A, CBLC, BLNK, FCER1G, GRIN1, SEMA3B, SEC14L1, IL13, BMPR1A, GLS2, GPR183, TG, SRC, FKBP4, BRD8, ABHD3, C3, HLA-DPB1, IL7, CORT, RGS16, ALDH3A2, SCT, PI15, TNFAIP3, MC2R, MAK, FLT3, UPK3A, BCL6, SHC1, IRF3, PLXNA2, IFNA5, CCT6B, SOCS3, PRF1, GNAI1, PDGFRB, SCG2, MNDA, CCL19, MS4A1, ALDH9A1, S1PR2, LTA, LYN, LAMP3, NTRK1, NRG1, IRF1, AZGP1, GPR17, FGF5, SORT1, ADRM1, GDF5, HFE, NDP, TINAGL1, ADIPOR2, ITK, CNPY4, S100A3, TNFRSF12A, SFXN3, PAK6, PDGFA, BZW2, TMSB4Y, CDK4, FURIN, TGFBR3, BID, TCL1A, MSTN, THUMPD2, PDGFB, JAG1, DAZAP2, DMBT1, AGER, NR5A2, FES, GPR25, LEFTY1, IFITM1, NMBR, PSMD2, AVPR1B, MAPT, ISG20, NPR1, MAVS, TGFB1, PSMC3, PTGER1

Column: 12967_2021_3076_MOESM2_ESM.xlsx-Table_S5-Unnamed_1
Genes (437): NKG7, CD33, CSTA, PAK1, CCL2, IGF1, P2RY14, ITGA5, ITGAM, CTSC, ZEB2, OAS2, FMO1, HSPG2, AOAH, IFI30, C1orf54, SH2B3, RNASE6, GPR65, PLPPR4, GPNMB, HDC, CTSL, EPHB3, RGS1, MYO1F, LY86, CD3D, TLR7, ITM2A, ZYX, CD79A, VNN2, LPXN, CD163, CD3E, PLXNC1, LTB, COL14A1, TNFRSF1B, B2M, SAMD9, FMNL1, DDR2, RGS4, MMP14, TRAF3IP3, FAP, HLA-B, MNDA, EPHB2, SGCD, S100A9, LCP1, LDB2, RAC2, PTPRE, IGFBP3, ARHGAP28, WNT2B, COL3A1, NOTCH2, ITGA4, ITK, CXCL14, FASLG, FGR, CCR7, LCP2, CLEC7A, IL18, DAPK1, SERPING1, HERC5, PRF1, PAK2, CD8A, TENM4, HLA-F, IFIT3, LCK, CCN4, VCAN, GZMK, SAMSN1, GBP1, PIK3CG, CTSS, CD86, CD93, ITGB2, GZMA, AOC3, FGL2, MFAP5, CD84, RTP4, ADGRA2, MAFB, PTGER2, IGFBP2, LHFPL2, ARHGAP15, MSR1, S100A8, EMP3, FRZB, SLA, CYTIP, LILRB1, VCAM1, ITGBL1, CILP, IRF8, BTK, CD52, PTGER3, SERPINE1, HLA-DPA1, ITGB3, ATP8B4, HCK, TPST2, LRP1, RND3, F13A1, SIGLEC1, HCLS1, ABCA6, FCGR2A, PVRIG, DVL3, CDH6, BCL2A1, IFIH1, ITGB5, LSP1, CCR5, MS4A4A, ZFPM2, AMPD3, CD27, RASGRP3, LST1, PRKG1, HEPH, RAMP3, C3AR1, MMP2, SFRP4, SMO, CTNNA1, DIO2, RASSF4, CH25H, DVL1, IFIT2, JCHAIN, ADA2, ARHGDIA, NCF2, RARRES2, GZMB, IL10RA, SRGN, PAPPA, ADAM9, CD2, ARHGEF6, EPHB4, MMP11, VSIG4, APOC1, NFKBIA, IFIT1, PLEK, AIF1, VAV1, TAP1, ARHGAP45, PDE2A, ITGB8, TRAT1, FYB1, COL8A2, IL1B, SELL, LAMB1, MMP17, GIMAP5, GIMAP6, PLXDC1, CD8B, RHOH, ADAMTS5, IL7R, CXCL10, IRAG2, NME8, EDIL3, SPON2, NPC2, KDR, COMP, COL6A1, IGFBP5, EMCN, KLRK1, ZNF423, PTPRC, LAMA4, COL1A2, CCR1, PXN, RABGAP1L, COL10A1, GBP2, CD48, LRRC15, MMP1, HLA-DRB1, RUBCNL, IL4R, IL18R1, APOE, TCIRG1, ALOX5AP, SULF1, ARRB2, COL6A3, IFI44L, MERTK, CCL5, IGFBP4, OLFML2B, RHOG, LAIR1, SLC7A7, MPP1, GLRX, CELF2, TNN, RUNX3, LAPTM5, CD302, APBB1IP, BIN2, CD69, CST7, GNPTAB, GIMAP4, COL8A1, TNFSF4, HERC6, CXCR6, NCKAP1L, NCF4, LYZ, CD37, HLA-G, CLEC2B, DSP, CD3G, CD74, ENPEP, MXRA5, TCF7L2, FNBP1, GNLY, PTPRCAP, MX1, CYBB, ERG, LUM, CD248, CCRL2, CD247, ITGAL, FOXF1, DOCK2, NEO1, C1QB, PCDH12, NPL, FN1, FCGR1A, IFI16, IFI27, DCN, CORO1A, ISLR, CDH5, TLR2, SAMHD1, EVI2A, KLRB1, IGSF6, EGFL6, FCGR2B, RHOA, IL2RB, TNC, CD14, OSBPL3, FCGR3A, RHOQ, MFSD1, CD44, TBXAS1, CXCL12, GZMH, MARCKSL1, ACTG2, TYROBP, MSN, OAS1, ARHGDIB, LILRB2, SELPLG, SCUBE2, EVI2B, MS4A1, HLA-DRA, STAT1, HLA-DMA, RUNX1T1, ADAM8, MICAL1, SEMA3F, COL16A1, FPR1, BSG, LGALS9, GMFG, LRRC17, IFI44, TFEC, HLA-DPB1, OAS3, DDX60, LYN, IL18RAP, RAB27A, COX7A1, FGD1, GREM1, ITGA3, IL32, CD53, PLAT, WNT2, SLC1A3, LY96, FPR3, RSAD2, CXCR4, CXCL9, ADAM12, PTGIS, WNT8B, MTA1, GMIP, MS4A6A, LILRB4, ISG15, PIK3R5, CTNNB1, CASP1, TNFRSF1A, CD300A, IL2RG, ICAM1, HGF, TPP1, MAF, EPHA2, CSF1R, WIPF1, ADCY7, THBS1, OASL, KCNJ8, RHOB, TNFAIP3, RIGI, ITIH3, FCER1G, FLI1, IFI6, ARHGAP1, CCDC69, COL5A3, RASSF2, ITIH5, HLA-E, IGF2R, TGFB1, NOX4, EDNRA, OLFML1, ENPP2, JUP, COL15A1, ECM2, BGN, CD200, FBLN2, CLEC4A, MMP3, LRRC32, TIMP1, LMOD1, NID1, ZAP70, EFNA5, PDGFRB, PSTPIP1, SH2D1A, CPVL, ASPN, CD59, SPARC, SPON1, TNFSF13B, SP140, SYK, THBS2, CD79B, CD19, IKZF1, PTGER4, C1QA, MMP19, PLCG2, RAC1, TCF21
